Paper: PMC2808499
Gene lists read by software from the paper's tables and supplementary files (Rummagene). Names were converted to human gene symbols, whatever the organism studied; row order is not kept.

Column: ahc-42-159.nxml--Isoform
Caption: our laboratory and shown to be specific to each isoform as listed in Table **1**  List of the anti-aquaporin antibodies used in this studyAQP1AQP2AQP3AQP4AQP5
Genes (5): AQP5, AQP2, AQP3, AQP1, AQP4
